Gene lists read by software from the paper's tables and supplementary files (Rummagene). Names were converted to human gene symbols, whatever the organism studied; row order is not kept.

Genes (8): SMAD3, TGFB1, TGFBR2, TGFBR1, COL6A1, SMAD7, COL1A1, SMAD4
Column: Table_1.xlsx-Figure_4C-Upstream_Regulator
Caption: 2,029 differentially expressed genes, 990 of them upregulated and 1,039 downregulated (Figure 4A and **Supplementary Table 1**)  Click here for additional data file

Paper: PMC8138450
